Paper: PMC6215844
Gene lists read by software from the paper's tables and supplementary files (Rummagene). Names were converted to human gene symbols, whatever the organism studied; row order is not kept.

Column: fnut-05-00103.nxml--Gene
Caption: disruption of systemic iron homeostasis. Their genetic and clinical features are summarized in Table **1**  Genetic and clinical features of inherited disorders of iron overloadHFEHJVHAMPTFR2SLC40A1CPTF
Genes (7): CP, HAMP, HFE, HJV, SLC40A1, TF, TFR2
